Paper: PMC13336449
Gene lists read by software from the paper's tables and supplementary files (Rummagene). Names were converted to human gene symbols, whatever the organism studied; row order is not kept.

Column: ADVS-9999-e21781-s002.docx-0-Protein; ADVS-13-e21781-s007.docx-0-Protein
Genes (15): BAP1, CYLD, OTUB1, OTUB2, OTUD4, OTUD5, OTUD6A, UCHL3, UCHL5, USP14, USP15, USP25, USP28, USP3, USP7
